Paper: PMC12536144
Source: Rummagene, which extracts columns of genes from supplementary tables. Genes are given as human symbols even where the study used another organism, and not in the table's order.

Column: Table1.xlsx-Table_S2-Supplementary_Table_S2_Significant_differentially_expressed_genes_between_GW1-activated_and_mock_control_samples_FDR_0_05
Genes (97): ACTA2, ACTN1, ADCYAP1R1, ADD2, BCL6, BTG2, BUB1B, C1R, CALD1, CASTOR1, CBX4, CCDC80, CDH11, CDKN2A, COL6A2, DBN1, DCLRE1A, DHCR7, DIO2, DNAJB5, DUSP5, DUSP8, ENPP3, EPHB3, ERMP1, FAM193B, FBLN5, FN1, FOS, FSTL1, GALC, HEY2, HSPB1, HYDIN, IL13RA1, ING3, ITGA6, JUN, KCNJ5, KCTD21, KDM7A, KIF23, KPNA2, LDLRAD4, LONRF3, LRIG3, LYPD1, MAGI2, MAP3K14, MCL1, MELK, MOB3C, MXRA7, MYL9, MYOM1, NCALD, NDC80, OSR1, PARM1, PCOLCE2, PDE4B, PDZRN3, PFKFB3, PLD5, PLEKHG3, PMP22, PODN, POSTN, PRKAG2, PRKCB, RAB23, RDH10, RERG, RGMA, RHOB, RNF19B, ROR1, SH2D3C, SHC4, SOCS3, SPARC, SQLE, STK40, STON2, TAGLN, TFAP2C, THBS2, TIMP3, TIPARP, TMEM131L, TPM1, TRAF4, VAC14, VIM, VIP, XYLT2, YPEL2

Column: Table1.xlsx-Table_S3-Supplementary_Table_S3_Significant_differentially_expressed_genes_between_GW2-activated_and_mock_control_samples_FDR_0_05
Genes (636): ABHD12B, ABHD18, ABLIM1, ACAP3, ACSBG2, ACSS2, ACTR3B, ADA, ADAM12, ADAM23, ADAM8, ADAMTS14, ADAMTS17, ADAMTS2, ADAMTS9, ADCYAP1R1, ADRA1B, ADSS1, AEBP1, AIDA, ALDH18A1, ALDH6A1, ANGPTL4, ANKH, ANKRD60, ANO10, ANP32A, ANTXR2, ANXA11, APCDD1, APP, AR, ARHGAP24, ARHGAP45, ARHGEF3, ARL4A, ARL4C, ARSG, ASB1, ASS1, ATOH8, ATRNL1, BACE2, BHLHE40, BMF, BOK, BOP1, BUB1B, C1QTNF3, C1orf198, C20orf173, C21orf91, CAB39L, CACNA1D, CACNA2D1, CALD1, CALHM2, CAMK1D, CAMK2A, CAPN14, CAPN2, CARMIL1, CASTOR1, CAV2, CAVIN1, CAVIN3, CBFA2T3, CCDC15, CCDC80, CCDC93, CCNYL1, CCT2, CCT7, CD47, CD99L2, CDC14A, CDC20, CDC25A, CDC37, CDC6, CDH11, CDH13, CDR2L, CELF2, CELF5, CENPT, CEP112, CERS6, CHRM4, CKAP2L, CKAP4, CLMP, CLN8, CLSTN2, CMTM7, CNNM4, CNTNAP1, COG7, COL18A1, COL1A2, COL25A1, COL3A1, COL5A1, COL5A2, COL6A1, COL6A2, COL6A3, COL7A1, COLEC12, COQ10B, CORO2B, CORO7, CPED1, CPN1, CPNE2, CPNE3, CPSF4, CPT2, CRAT, CREB3L1, CRISPLD1, CRYZ, CTBP2, CTBS, CTXN1, CX3CL1, CXCL12, CYP27A1, CYP2D6, DAB2, DACT1, DCAF11, DCAF6, DCLRE1A, DCN, DCP1A, DCPS, DDR2, DDX18, DDX54, DHCR7, DHRSX, DIO2, DIO3, DIXDC1, DLGAP1, DNAJA4, DNAJB1, DNAJB5, DOCK11, DOCK4, DOK2, DPF2, DSE, DTNB, DUS3L, DUSP14, DUSP5, DUSP7, E2F4, EDA, EDNRA, EFEMP1, EIF2AK3, ELL, ELN, ELOVL6, EML1, ENO4, ENOX2, ENPP3, ENTPD1, EOLA2, EPC1, EPDR1, EPHA2, EPHA5, ERICH5, ETV1, ETV6, EVI5, EXOC3L1, EXT1, F2R, F2RL1, FADS1, FADS2, FAM107B, FAM117A, FAM184A, FAM193B, FAM89A, FANCB, FAP, FASTK, FBXL7, FCHSD2, FGF2, FGFR1OP2, FILIP1L, FMN2, FOS, FOXC2, FOXI2, FOXO6, FTSJ3, FUCA2, FXYD6, FZD5, FZD6, FZD9, GABBR2, GALNS, GALNT12, GALNT17, GAS1, GAS2L3, GATB, GBX2, GFPT2, GHR, GJC2, GLB1, GLCCI1, GLI1, GLT8D2, GM2A, GNAI3, GNAL, GORASP2, GPCPD1, GPM6B, GPR137B, GPR137C, GPR146, GRHL2, GSN, GXYLT2, HAS2, HCN3, HES1, HEXIM1, HEY2, HGSNAT, HHEX, HHLA2, HK2, HOXC10, HSP90AA1, HSPA2, HSPA4, HSPB1, HSPB9, HSPD1, HSPH1, HTRA1, ID2, IER3, IFNGR2, IGF2, IL13RA1, IL18, ILRUN, IMPDH2, ING3, INHBB, IRS2, ISL2, ITCH, ITGA1, ITGA11, ITGA8, ITGB5, IVNS1ABP, JAM3, JMJD7, JUN, KAT2B, KATNB1, KCNK4, KCNK5, KCTD15, KCTD20, KIAA0319L, KIF23, KIFAP3, KLF10, KLF15, KLF6, KLHDC1, KLHDC8A, KPNA2, L3MBTL2, L3MBTL4, LAMB2, LAMC2, LDHD, LDLRAD4, LEPROT, LGR4, LIMD2, LIPG, LLGL2, LMCD1, LONRF1, LONRF3, LRBA, LRIG3, LRMDA, LRRC10B, LRRC32, LRRC47, LRRC58, LSS, LUM, LYPD1, LYVE1, LZTR1, MACROD2, MAFA, MAGI2, MANBA, MAP2, MAP2K3, MAP3K14, MARCHF8, MAT1A, MCL1, MCM2, MCTP1, METRNL, METTL2B, MFGE8, MLEC, MOB2, MRC2, MRPS5, MSH4, MSMO1, MSRB3, MSX2, MTNR1B, MTSS1, MVP, MXRA7, MXRA8, MYC, MYO1D, MYOCD, N4BP3, NALCN, NBL1, NCALD, NCKAP1, NCOA4, NDNF, NDRG4, NDST2, NEDD9, NEFL, NFKB2, NHLRC2, NHLRC3, NIF3L1, NINJ1, NMRAL1, NOA1, NOL8, NOP2, NOP53, NOTUM, NR1D2, NRAS, NREP, NSMAF, NT5C3B, NUAK2, OPHN1, ORC1, OSTM1, OXCT1, P4HA3, PAAF1, PARP8, PARPBP, PBX3, PCCB, PCDH18, PCOLCE2, PDE4B, PDE8A, PDGFD, PDZRN3, PELI3, PEMT, PER2, PER3, PGAM1, PHETA2, PHLDA1, PHTF1, PIANP, PIAS4, PICALM, PIGT, PIK3CB, PIM3, PITPNM1, PKIG, PLEKHA1, PLEKHA5, PLEKHB2, PLK2, PLK3, PLOD1, PLS3, PLXDC2, PMP22, PNN, PODXL, POMT1, POR, POSTN, PPFIBP1, PPHLN1, PPM1A, PPP1R3B, PPP2R2B, PRICKLE1, PRKAB1, PRKAG2, PRKAR1B, PRKCB, PRKG1, PRMT7, PRODH, PROS1, PRPF3, PRPS1L1, PRR5, PRRX1, PRRX2, PRSS12, PSAP, PSAT1, PTBP3, PTCH1, PTGER2, PTP4A3, PTPRN, PWWP2B, R3HCC1L, RAB12, RAB23, RAB26, RAB30, RAB31, RABGAP1L, RANBP10, RANBP3L, RARA, RASA3, RASGRP3, RASSF2, RBL1, RCC1, RCL1, RCN1, RDH11, REEP1, REEP3, REXO4, RGS10, RHOB, RHOU, RIMKLB, RIN2, RIPK3, RLIG1, RMDN2, RNASEL, RNF150, RPGRIP1L, RPS6KC1, RRM2B, RSRP1, RUMY1, RUNDC3A, SACK1D, SAXO2, SCAP, SCARF2, SCLY, SCUBE1, SDC1, SDC2, SDC4, SDK2, SDR16C5, SEC23A, SEC24D, SEMA3C, SEMA3D, SEMA3F, SERINC3, SERPINH1, SF3B1, SGCD, SGK3, SGPL1, SGSM2, SH3BP2, SH3PXD2B, SHISA2, SHISA5, SHISA9, SINHCAF, SIRT7, SLBP, SLC19A1, SLC22A4, SLC2A8, SLC30A5, SLC37A3, SLC41A2, SLC44A3, SLC49A4, SLC5A3, SLC66A3, SLC7A1, SLC7A6, SMAD9, SMARCA1, SMCHD1, SMG8, SMS, SMU1, SNTB2, SNX4, SORBS1, SOX21, SPAG1, SPATA13, SPON1, SPRY2, SPRY4, SPTBN5, SQLE, SQSTM1, SSB, ST6GALNAC3, STBD1, STC2, STK17B, STK40, SUPT3H, TAC3, TAFA5, TAGLN, TAMM41, TBL3, TBX2, TCF12, TEC, TES, TEX2, TFAP4, TFCP2L1, TGFBI, TGFBR3, THBD, THBS1, THSD1, TIPARP, TM9SF3, TMC3, TMEM11, TMEM216, TNFAIP2, TNFRSF10B, TNFSF10, TNFSF15, TNIP1, TNK2, TOR1AIP2, TPK1, TPM1, TPP1, TRAF2, TRAM2, TRIB2, TRIM32, TRIM41, TRIM58, TRIM66, TRMT5, TRNT1, TRPM2, TSNARE1, TSPAN4, TTI2, TXNDC11, TXNDC16, TXNRD1, TYW1, UBA7, UBASH3A, UBE2H, UCK1, UCK2, UGDH, UGT2A1, UHRF2, UNC13D, UROS, VAMP1, VAMP4, VAV3, VIM, VIP, VPS45, VTI1A, WBP1L, WDSUB1, WIPI1, WLS, WNT9A, WRNIP1, WWOX, WWTR1, YWHAQ, ZBTB17, ZBTB2, ZC3H11D, ZFYVE19, ZNF503

Column: Table1.xlsx-Table_S4-Supplementary_Table_S4_Significant_differentially_expressed_genes_between_GW3-activated_and_mock_control_samples_FDR_0_05
Genes (238): ABCB5, ADAMTS9, ADD2, ADSS1, AFG2A, ALAS1, ALDH3B1, AQP1, ARHGAP18, ATOH8, B4GALNT3, BCAN, BTG2, C1R, CACNA1D, CAMK2A, CASZ1, CBFA2T2, CCND3, CDKN1C, CDKN2A, CERS6, CHCHD7, CHST15, CITED4, CLINT1, COL25A1, COL6A2, CPN1, CPT2, CR1, CRACR2A, CSRP1, CTTN, CYSLTR1, DCLRE1A, DCN, DDX21, DHRS11, DIO2, DIO3, DLGAP1, DNER, DOCK11, DOK4, DPYSL3, DTX2, DUSP4, EBF1, EDNRA, EFEMP1, EML1, EMP1, ENPP3, ENTPD1, EOLA2, ERG, ERICH5, ETS2, ETV6, EXOC2, F2R, FAM180A, FAP, FBLN5, FBXO3, FGF2, FLRT2, FMN2, FNIP2, FOS, FOXO6, FRMD1, FZD5, GABRA2, GALC, GFPT2, GGA2, GJA1, GLT8D2, GM2A, GSDMA, GSN, HAS2, HEY2, HPCAL1, HSPB9, IGF2, IGFALS, IL13RA1, IL16, IL1R1, IQCK, IRF1, IRF8, IRX1, IRX5, ISM1, ITGB3, ITGB5, JAM3, JMJD7, JPH3, JUN, KCTD21, KIAA0408, KLF9, KLHDC8A, KLHL9, KPNA2, LAMB2, LDLRAD4, LIMK1, LMCD1, LONRF1, LONRF3, LPCAT2, LRIG3, LRMDA, LRRC75A, LRRFIP1, LYAR, LYN, LYPD1, MAP2K6, MARCHF4, METTL13, MOB3C, MTNR1B, MVP, MYH15, MYOCD, MYOM1, MYOZ3, NABP1, NDNF, NR1D2, NR4A3, NREP, NRP2, NUAK2, NUMB, OSGEPL1, OSR1, PARM1, PCOLCE2, PDCD4, PDE7B, PDGFD, PDIK1L, PDLIM1, PDZRN3, PFKFB3, PHLDA1, PID1, PLA2G4B, PLD5, PLEKHA3, PLS3, PLXDC2, PODN, PPFIBP1, PPP1R3C, PRCP, PRICKLE1, PRKAG2, PRKCB, PRPS1L1, PTPRN, PUS1, RAB23, RANBP3L, RASGRP3, RASSF2, RASSF9, RCC2, RDH10, REC8, RERG, RGMA, RIPK3, ROR1, RRAGD, SAXO2, SDC1, SDC2, SDK2, SDR16C5, SEC14L5, SEPTIN6, SESN3, SGK3, SH2D3C, SH3GL2, SHC4, SLC43A2, SLC4A1AP, SLC7A3, SMTN, SOCS3, SORBS1, SPTBN5, SQLE, STK40, STON2, SULF1, TAP1, TAPT1, TES, TFCP2L1, TGFB3, TGOLN2, THBD, TIPARP, TMC3, TMEM131L, TMEM204, TMEM26, TMEM63B, TNFAIP8, TNFSF15, TRAF4, TSR1, TTC9, TTI2, TUBB2A, TXNDC11, UBASH3A, UBASH3B, UCHL1, UTP6, VAV3, VIM, VIP, WBP1L, WDR36, YPEL2, ZBTB25

Column: Table1.xlsx-Table_S10-Supplementary_Table_S10_Gene_experssion_of_predicted_off-target_genes_compared_with_Mock
Genes (5): DLX6, ITPR3, MCC, TBC1D22A, URM1
